Source: Rummagene, which extracts columns of genes from supplementary tables. Genes are given as human symbols even where the study used another organism, and not in the table's order.

Genes (10): B2M, CD274, CD5, CIITA, FUT4, PAX5, PDCD1LG2, PTPRC, SOX11, TNFRSF8
Column: supp_mcs.a004259_Supplemental_Material.docx-1-Unnamed_0
Caption: Supplemental Material

Paper: PMC6913152
